Paper: PMC12400699
Source: Rummagene, which extracts columns of genes from supplementary tables. Genes are given as human symbols even where the study used another organism, and not in the table's order.

Column: 40104_2025_1255_MOESM1_ESM.docx-1-Gene
Genes (12): CCPG1, ERN1, HSPA5, LAMP1, LAMP2, LAPTM4B, LAPTM5, MAP1LC3A, MAP1LC3B, RETREG1, TEX264, XBP1
